Source: Rummagene, which extracts columns of genes from supplementary tables. Genes are given as human symbols even where the study used another organism, and not in the table's order.

Genes (29): TNFAIP6, PTGS2, PRG2, PLAUR, NFKB1, UPB1, TTC9B, IFNB1, PLCL1, GPR132, IL1RN, AQP9, CD44, ZNF703, CEBPA, IL6, F3, CLEC5A, DNAAF1, CMYA5, PTX3, CCL20, ACSL1, SOD2, MPL, IL1A, SLC2A6, KCNJ2, SERPINB2
Column: pone.0205427.s005.xlsx-Sheet1-Table_S1_Genes_Selected_for_Inclusion_in_nCounter_ProbeSet
Caption: including RefSeq IDs, FDR-adjusted p-values and benzene-induced fold changes in expression are provided in **S1 Table**  Genes selected for inclusion in nCounter ProbeSet.(XLSX)  Click here for additional data file

Genes (33): TNFAIP6, SERPINB2, F3, PLAUR, AQP9, PTGS2, CMYA5, DRAM1, KCNJ2, PRG2, GPR132, B2M, MPL, NFKB1, PTX3, PLCL1, ZNF703, CEBPA, SLC2A6, RPLP0, CCL20, DNAAF1, PGK1, CD44, ACSL1, CLEC5A, TTC9B, UPB1, IL1A, IL6, SOD2, IFNB1, IL1RN
Column: pone.0205427.s006.xlsx-Sheet1-Table_S2; pone.0205427.s006.xlsx-Sheet2-Table_S2_Details_of_the_nCounter_ProbeSet_Used_to_Validate_Differential_Expression; pone.0205427.s012.xlsx-Sheet1-Table_S8_Differential_Expression_Analysis_of_nCounter_mRNAs_in_Low-Exposed_n_44_vs_High-Exposed_n_13_Subjects; pone.0205427.s009.xlsx-Sheet1-Unnamed_1; pone.0205427.s008.xlsx-Sheet1-Unnamed_1
Caption: targeted, NanoString probe IDs, and melting temperatures of the probe pairs are detailed in **S2 Table**  Details of the nCounter ProbeSet.(XLSX)  Click here for additional data file

Genes (30): DNAAF1, SLC2A6, CLEC5A, PLCL1, CEBPA, SOD2, CMYA5, GPR132, CD44, PTGS2, AQP9, TNFAIP6, TTC9B, DRAM1, ZNF703, CCL20, IL1A, ACSL1, SERPINB2, PLAUR, F3, IL1RN, PTX3, IFNB1, NFKB1, IL6, MPL, KCNJ2, PRG2, UPB1
Column: pone.0205427.s011.xlsx-Sheet1-Table_S7_Differential_Expression_Analysis_of_nCounter_data_in_control_n_33_and_benzene-exposed_1_ppm_n_44_subjects; pone.0205427.s010.xlsx-Sheet1-Table_S6_Differential_Expression_Analysis_of_nCounter_data_for_30_genes_in_subjects_analyzed_by_mRNA-Seq_n_19
Caption: binomial model and controlling for multiple testing, revealed most genes as significantly differentially expressed (**S7 Table**)  Differential expression analysis of nCounter mRNAs in control and low-exposed subjects previously analyzed by mRNA-Seq.(XLSX)  Click here for additional data file

Paper: PMC6177191
